Gene lists read by software from the paper's tables and supplementary files (Rummagene). Names were converted to human gene symbols, whatever the organism studied; row order is not kept.

Genes (5): ACSL4, GPX4, NCOA4, GAPDH, SREBF1
Column: ao5c09846.nxml-1-gene

Paper: PMC12903157
